Paper: PMC12694130
Source: Rummagene, which extracts columns of genes from supplementary tables. Genes are given as human symbols even where the study used another organism, and not in the table's order.

Column: plants-14-03618.nxml-Table_3-Genotype_Number
Genes (7): CLIC1, BAG6, WHR1, GPANK1, PRB3, MSH5, C6orf47
